Paper: PMC3598632
Gene lists read by software from the paper's tables and supplementary files (Rummagene). Names were converted to human gene symbols, whatever the organism studied; row order is not kept.

Column: NIHMS430504-supplement-6.xlsx-sheet1-Unnamed_5
Caption: association between genotype and variance of methylation, as suggested by the model (Fig. 4c, **Supplementary Table 8**)
Genes (137): ADM, AHRR, ALOX12, ANGPT1, ANKRD44, APBA1, ASAH2B, ASH1L, ATP13A4, ATP9B, BCAT1, BRSK2, BST2, BTNL2, C8orf58, CACNG8, CCDC6, CCDC83, CDK19, CNN3, COL6A1, CORO1A, CYP2W1, DIP2C, DIPK2A, DMXL2, DNAAF5, DYNC1I1, ELF1, ELP3, EN1, EVL, F2R, FAM168A, FAM8A1, FAT1, FBRSL1, FBXL17, GAREM2, GPSM3, GSTA2, GULP1, HAUS6, HBM, HIBADH, HLA-DQB2, HLA-DRA, HLA-G, HOXC8, HRC, HS3ST3A1, IQGAP3, ITGA2, KL, KRTAP5-10, KY, LAMP5, LCE2B, LGALS3, LLPH, LOC391322, MEAK7, MICB, MROH6, MRPL15, MVB12B, NAA15, NDFIP1, NDUFA12, NDUFS6, NEGR1, NIPAL3, NIT2, NMBR, NMNAT1, NPEPL1, NXPH2, OR10K1, OR2J2, PCBD1, PDXDC1, PIK3CD, PLEKHM2, PLEKHO2, PON1, PRTN3, PUS10, QDPR, RAB7A, RBM43, RBPJL, RIPOR1, RMDN1, RNF157, RNGTT, RPS6KA2, S100A10, SBF2, SCFD2, SETD9, SGIP1, SHROOM3, SLC12A7, SLC35D1, SLFN12, SMARCA5, SMYD4, SRF, STIMATE, SV2C, SYNDIG1, TARBP1, TCN2, THBS4, TNKS2, TNXB, TRAK1, TRIM26, TSBP1, TSPAN1, TTLL8, UBXN2A, UQCC2, URAD, VTA1, XYLT2, ZC2HC1A, ZC3H12A, ZCCHC14, ZFP69, ZIC1, ZNF138, ZNF26, ZNF606, ZNF641, ZNF695, ZYG11B
